Paper: PMC149411
Gene lists read by software from the paper's tables and supplementary files (Rummagene). Names were converted to human gene symbols, whatever the organism studied; row order is not kept.

Column: 1476-4598-1-8.nxml--Gene
Caption: GCT, we assessed the levels of gene expression by semi-quantitative RT-PCR in 23 tumors (**1**)  Relation between promoter hypermethylation by MSP and gene expression by RT-PCRMGMTRASSF1ARARBMLH1BRCA1APCCDH1TIMP3
Genes (8): APC, BRCA1, CDH1, MGMT, MLH1, RARB, RASSF1, TIMP3
